Source: Rummagene, which extracts columns of genes from supplementary tables. Genes are given as human symbols even where the study used another organism, and not in the table's order.

Genes (56): UGT2B4, CHSY3, RPN2, B3GNT3, ALG3, UGT2B7, ALG9, EXTL2, CERCAM, CHPF2, POGLUT2, EIF2B3, ALG11, GALNT15, OGT, B4GAT1, POFUT4, MAN2A1, GALNT6, MGAT5, HAS3, POGLUT3, EXTL3, CHPF, DDOST, MAN1B1, B4GALNT1, B4GALT5, ST6GALNAC3, B3GALNT2, DAD1, DPAGT1, B3GALT6, B3GAT3, ST3GAL5, COLGALT1, ENGASE, STT3A, GALNT5, ALG8, RPN1, ST8SIA4, POFUT3, EXT2, B4GALNT2, ST3GAL6, GXYLT2, UGT2B28, PIGV, ST6GAL2, UGT2B11, GLT8D2, CHSY1, B3GALT2, B4GALT2, EXTL1
Column: 12885_2024_12712_MOESM4_ESM.xlsx-Sheet1-Results_of_univariate_cox_regression_analysis

Paper: PMC11297740
